Paper: PMC8239289
Gene lists read by software from the paper's tables and supplementary files (Rummagene). Names were converted to human gene symbols, whatever the organism studied; row order is not kept.

Column: fonc-11-687430.nxml--Gene_markers
Caption: P<0.001 Figures 4L, M . In addition, TIMER was also used to further analyze. **Table 3**  Correlation analysis between CD38 and immune cell infiltrations in HNSCC samples using TIMERPurityPCD8ACD8BCD3DCD3ECD2CD19CD79ACD86CSF1RCCL2CD68IL10NOS2IRF5PTGS2CD163VSIG4MS4A4ACEACAM8ITGAMCCR7KIR2DL1KIR2DL3KIR2DL4KIR3DL1KIR3DL2KIR3DL3KIR2DS4HLA-DPB1HLA-DQB1HLA-DRAHLA-DPA1CD1CNRP1ITGAXTBX21STAT4STAT1IFNGTNFGATA3STAT6STAT5AIL13BCL6STAT3IL17AFOXP3CCR8STAT5BTGFB1PDCD1CTLA4LAG3HAVCR2GZMB
Genes (57): BCL6, CCL2, CCR7, CCR8, CD163, CD19, CD1C, CD2, CD3D, CD3E, CD68, CD79A, CD86, CD8A, CD8B, CEACAM8, CSF1R, CTLA4, FOXP3, GATA3, GZMB, HAVCR2, HLA-DPA1, HLA-DPB1, HLA-DQB1, HLA-DRA, IFNG, IL10, IL13, IL17A, IRF5, ITGAM, ITGAX, KIR2DL1, KIR2DL3, KIR2DL4, KIR2DS4, KIR3DL1, KIR3DL2, KIR3DL3, LAG3, MS4A4A, NOS2, NRP1, OCA2, PDCD1, PTGS2, STAT1, STAT3, STAT4, STAT5A, STAT5B, STAT6, TBX21, TGFB1, TNF, VSIG4
